Gene lists read by software from the paper's tables and supplementary files (Rummagene). Names were converted to human gene symbols, whatever the organism studied; row order is not kept.

Genes (11): CCR7 CD14 CD209 CD4 CD40LG CD80 CD83 CD86 CD8A DLL4 PTPRC
Column: main.nxml--Antibodies
Caption: were performed for 15 minutes at 4 °C with fluorophore-labeled antibodies as listed in **Supplementary Table S1**  Fluorophore-Labeled Antibodies Used for Flow CytometryCCR7CD1aCD4CD8CD14CD40LCD45CD80CD83CD86DC-SIGNDEC-205DLL4HLA-DRLangerin

Paper: PMC7758629
